Paper: PMC10859095
Source: Rummagene, which extracts columns of genes from supplementary tables. Genes are given as human symbols even where the study used another organism, and not in the table's order.

Column: jir-17-805.nxml-Table_2-Gene_Name
Genes (10): LTA4H, IGFBP5, CDH13, SERPING1, MMP2, MRC1, CD5L, CHL1, TRIM28, FABP5
